Paper: PMC8261504 (part 176 of 183)
Source: Rummagene, which extracts columns of genes from supplementary tables. Genes are given as human symbols even where the study used another organism, and not in the table's order.

Column: ADVS-8-2101458-s006.xlsx-S_Table_8_1_TCGA-Unnamed_931
Caption: Supporting Table 8.1  Click here for additional data file
Genes (36): ABCB7, ACO2, ACY1, ADO, ALKBH4, ARHGEF11, ATP6AP2, BCL2, CACNA2D1, EFHC1, EIF4A3, FABP5, FABP7, FBXO3, GSTP1, HIVEP1, LTB, MAP6D1, NCK1, NKRF, NKTR, PKIA, PYGB, RABAC1, RALGDS, RBM27, RXRA, SOX7, ST8SIA2, SULF1, TJAP1, TMX3, VMA21, ZNF518A, ZNF574, ZNF837

Column: ADVS-8-2101458-s006.xlsx-S_Table_8_1_TCGA-Unnamed_932
Caption: Supporting Table 8.1  Click here for additional data file
Genes (35): ACAT1, ARHGEF17, ARRDC3, C19orf33, C1orf94, CALHM2, CDKN1A, CSMD1, DNAJB1, EHBP1, ENOPH1, ERF, FOXL2, HTRA4, INTS6, KEAP1, MAT1A, MDK, NF2, PALB2, PCID2, PIH1D2, PIP4P2, PPP3CA, PSMB8, PTGR2, PTPRT, RIPOR2, SRPRA, TAF5, TTI1, UBR7, WWTR1, ZBTB45, ZIC2

Column: ADVS-8-2101458-s006.xlsx-S_Table_8_1_TCGA-Unnamed_933
Caption: Supporting Table 8.1  Click here for additional data file
Genes (38): ADI1, AGRN, CARTPT, CDK1, CGREF1, DNMT3B, DPH2, DPYSL3, ERCC2, FKBP1B, FOLR1, FOXP1, GPR88, JCHAIN, KIR2DS2, LPL, MEGF10, MEIG1, NDUFA12, NKD1, NUP58, NUP88, PANK1, PCBD2, PHGDH, PPP1R10, PPP1R11, PRMT5, PSG5, QTMAN, SLC14A1, STAB1, TMEM268, TP73, VAMP4, WDR4, ZNF24, ZNF592

Column: ADVS-8-2101458-s006.xlsx-S_Table_8_1_TCGA-Unnamed_934
Caption: Supporting Table 8.1  Click here for additional data file
Genes (37): ACAD8, AGPAT1, CDK11A, CDK14, CDK16, CEBPA, CNOT9, CUL7, ENOPH1, EPHA7, FBXO10, GAA, H2AC20, HSPD1, KIR2DL5A, LDLRAD3, LIAS, LUC7L, MCF2L, MEGF11, MS4A3, NPM1, P2RY14, PAX9, PPP1R13B, PPP3CB, PROX1, RFTN1, SERPINB8, SLC9C2, ST13, TK1, TNNT2, VIM, ZNF229, ZNF234, ZNF280C

Column: ADVS-8-2101458-s006.xlsx-S_Table_8_1_TCGA-Unnamed_935
Caption: Supporting Table 8.1  Click here for additional data file
Genes (37): AHRR, ATP6V0C, CA11, CACNA1A, CCSAP, CDC42, CDK1, CGB7, CLOCK, CLTRN, FRMD8, GBP2, GINS2, GMPR, GPRC5C, KIR2DS1, LPL, LTBP2, MEGF6, MNS1, NPM1, PFKP, PRCP, RAB10, RELB, RNF38, RPL36AL, RPS10, RPS6KC1, SLC2A9, SLC35B1, SMAP2, SVEP1, TAGLN2, TMEM252, TRIM13, ZNF587

Column: ADVS-8-2101458-s006.xlsx-S_Table_8_1_TCGA-Unnamed_936
Caption: Supporting Table 8.1  Click here for additional data file
Genes (37): ALLC, ASB9, ASPRV1, CA13, CCK, CDC42EP4, CEP97, CYP2E1, DNAAF2, DYNC1I1, GAB2, GFPT2, GIPC1, GREB1L, GRIN2D, KANK2, KLK5, LARP4B, LCP2, LRRK1, MAN2C1, MEGF8, NOTCH4, NRG1, NUCLEOLIN, PDCD11, PFKP, PLEK2, RBM28, RIC8B, RPL36AL, SNRNP25, SNX3, SPAG7, TAF11, TMEM53, ZC3H7B

Column: ADVS-8-2101458-s006.xlsx-S_Table_8_1_TCGA-Unnamed_937
Caption: Supporting Table 8.1  Click here for additional data file
Genes (35): ATF3, ATP1B1, CCNE2, CLASP1, CLP1, DLX3, DUSP1, EXOC5, GPC3, GRHL1, GYG1, HNRNPA1, HOXB3, IFI16, IFIH1, IFITM1, KLK7, LHCGR, MAL, MEGF9, NID1, PLAT, POLM, POLR2J3, PSMD6, RETREG3, SATB1, SRCAP, STMN2, TCOF1, TPP2, TRAIP, TWF2, USP27X, UVRAG

Column: ADVS-8-2101458-s006.xlsx-S_Table_8_1_TCGA-Unnamed_938
Caption: Supporting Table 8.1  Click here for additional data file
Genes (36): BEX3, CCT5, CDC42EP4, CFLAR, DCAF13, DDB2, DRAP1, EIF3A, ESM1, GCH1, GLCE, HOMER1, HPCAL1, HSPB8, KIF16B, KLK8, MST1, MUC13, NEUROG3, NMT2, NR2F2, PHB1, PJA2, POC1B, PPAN, REEP2, RIMKLA, SCMH1, SLAMF7, SOX2, SYTL2, TNF, USP2, UTRN, XBP1, ZNF71

Column: ADVS-8-2101458-s006.xlsx-S_Table_8_1_TCGA-Unnamed_939
Caption: Supporting Table 8.1  Click here for additional data file
Genes (36): ARPC1A, BMPR1A, CIDEA, CORO2A, CYP27B1, DLGAP5, ECH1, FBL, GPR183, HTR2C, KCNF1, KIF4A, KLHL12, KLK9, LEMD1, LMCD1, MCAM, NBN, NPC1, OR10J5, PADI2, PCK2, PMAIP1, PPAT, PPT2, PTP4A3, RPL7, SEC24D, SRP19, THRAP3, TIPE1, TNS4, UBE2R2, USP16, VIPAS39, VSNL1

Column: ADVS-8-2101458-s006.xlsx-S_Table_8_1_TCGA-Unnamed_940
Caption: Supporting Table 8.1  Click here for additional data file
Genes (36): ACER2, AKT3, CARNMT1, CDCA7L, CERT1, CIMIP5, CSF1, DNAH2, DYNC1I2, EFEMP2, FAM76A, FUT4, GAD2, GADD45A, GRPEL1, GTF2A2, GTF2E2, H2BC21, KALRN, KIAA1586, KLK10, LACTB, MAPK6, MRPS30, MSTN, NOP2, OXTR, PAXIP1, PIP5K1B, PNN, POM121, PWP2, SNX7, SOX14, STRN, TBL1XR1

Column: ADVS-8-2101458-s006.xlsx-S_Table_8_1_TCGA-Unnamed_941
Caption: Supporting Table 8.1  Click here for additional data file
Genes (37): ADAMTS19, ADGRL3, AHSA1, ALX3, ANKRA2, ATP10D, BRS3, CAPN2, CCDC40, CD99L2, CYLD, FANCF, FOXO3, GBA1, GRIK3, HOXA3, HOXC13, IGLON5, MAML1, MMP23B, MRC2, MYLIP, NGF, NLRX1, PHB2, RBM28, RCL1, SLC2A13, SLC6A2, SOX10, TMCO1, TMEM126A, TOR1AIP1, TRIB2, UQCRQ, ZNF107, ZNF577

Column: ADVS-8-2101458-s006.xlsx-S_Table_8_1_TCGA-Unnamed_942
Caption: Supporting Table 8.1  Click here for additional data file
Genes (34): AFDN, ASAP2, ASMT, B3GNT7, B4GALNT1, CARHSP1, CDC20, DAD1, FLAD1, FMOD, FOXF1, FSAF1, H4C2, IER5, NIPSNAP3B, NODAL, NR2F2, NUDT21, RASSF10, RNF128, RPL5, SLC12A9, SRPX2, STXBP1, TBC1D2B, TFPT, TIMM10, TP53INP1, ULBP1, WNT7A, XPO4, YWHAH, ZMYM2, ZNF350

Column: ADVS-8-2101458-s006.xlsx-S_Table_8_1_TCGA-Unnamed_943
Caption: Supporting Table 8.1  Click here for additional data file
Genes (35): C11orf58, CACNA1G, CASP1, CDC27, CDKN2D, CFHR1, COL4A6, CUL4A, DPAGT1, DRC1, EZH2, GAB1, HAND2, IL1R1, JAM2, MAFG, NCBP1, NRG1, PIK3IP1, PPIF, RAP2B, RIPK3, SIGLEC7, SLC19A1, SLC6A6, SPICE1, SSRP1, TCAF1, TOMM5, UTP18, WDR26, YKT6, ZBBX, ZBTB24, ZNF615

Column: ADVS-8-2101458-s006.xlsx-S_Table_8_1_TCGA-Unnamed_944
Caption: Supporting Table 8.1  Click here for additional data file
Genes (37): ALPL, ATP6V0A1, CDC34, COX6B2, DNAAF6, DPYSL5, ENO1, ENPP1, GFM1, GNPAT, H2AC13, HOXA4, ISG15, LIMK2, LINGO1, LYRM1, NARS2, NRG2, OXCT1, P4HA1, PDLIM2, PPM1D, PRDX3, PSMD8, PXDN, RAB9B, RIMBP2, RIPK1, RNASE1, SMAD7, SRSF11, STK17B, TBL1X, TM9SF3, TRIM28, UBE2G1, ZNF432

Column: ADVS-8-2101458-s006.xlsx-S_Table_8_1_TCGA-Unnamed_945
Caption: Supporting Table 8.1  Click here for additional data file
Genes (36): BBS9, BLCAP, CCN1, CD33, CNGA3, COX5A, CTSS, DALRD3, DDIT4, DGKI, DHRS11, DNMT3A, EFEMP2, EIF2B1, EMILIN1, ENO2, EPM2AIP1, FUCA1, GALNT8, HOXB6, HS3ST4, KTN1, MEIOB, NDRG4, NRG3, NUP153, OR8K3, SEMA5A, SHISA6, SNU13, SUPT5H, TRIT1, TTC28, WASF1, ZNF616, ZNF768

Column: ADVS-8-2101458-s006.xlsx-S_Table_8_1_TCGA-Unnamed_946
Caption: Supporting Table 8.1  Click here for additional data file
Genes (32): ALDH1L1, ATP6V1G1, CDK5, CETN3, DZANK1, FBXW2, FGF9, HMOX1, IARS2, IKZF3, IPO7, KIAA2013, MID1, NR1D1, NR2C1, NRG4, NSMAF, PCDH7, PFN1, PNRC2, PPP2R1A, RBM38, RBX1, RNF128, RNF130, RPRM, SOX1, SURF1, TMEM70, TPR, ZCRB1, ZNF83

Column: ADVS-8-2101458-s006.xlsx-S_Table_8_1_TCGA-Unnamed_947
Caption: Supporting Table 8.1  Click here for additional data file
Genes (34): AMPD3, BRAF, CDC42, CNGA3, CNTNAP2, CREB3L4, DRD5, DUSP6, EML6, GGNBP2, IDH3B, IGL, ITGAL, KCTD10, KLF10, MLKL, NAP1L4, NINJ1, NRTN, PAPSS2, POU2AF1, PPP1R13B, PSMG1, RAD1, RDH13, RNF19A, RNGTT, RREB1, RSPO3, TRADD, TRIM15, ZNF32, ZNF611, ZZEF1

Column: ADVS-8-2101458-s006.xlsx-S_Table_8_1_TCGA-Unnamed_948
Caption: Supporting Table 8.1  Click here for additional data file
Genes (34): APLF, BAZ2B, CACNA1G, CAD, CALU, CAMTA1, CD37, CDH1, COPB2, CTRC, DARS1, EIF4A3, ENTPD7, ERICH3, GBP7, GCSH, IK, ITGB7, MT3, NTF3, PIGZ, PLEKHB2, PXMP4, RNFT1, SLC25A13, SLC60A2, SPOP, STAT2, TAF9, TIMP4, TMSB10, VAX2, ZNF365, ZNF600

Column: ADVS-8-2101458-s006.xlsx-S_Table_8_1_TCGA-Unnamed_949
Caption: Supporting Table 8.1  Click here for additional data file
Genes (35): ACOT2, ADGRV1, ADH1C, AKR7A2, ANKLE1, ANKRD53, AQP3, ATIC, CCDC137, CLSTN2, DCUN1D1, DEK, EIF4E, EVL, GPAM, IFI27, JMJD1C, KLHL24, LHX3, LRIG3, LZTR1, MRPL1, NTF4, RUNX1T1, SLAMF1, SLC29A2, SLC6A3, SPDYE3, SYNE1, TERF1, TMEM108, TRAFD1, TTLL7, WIPF1, ZNF28

Column: ADVS-8-2101458-s006.xlsx-S_Table_8_1_TCGA-Unnamed_950
Caption: Supporting Table 8.1  Click here for additional data file
Genes (33): ANXA2, APBB1IP, BCS1L, CYP2A6, EDN3, EIF4H, FBRS, GSTO1, HINT1, HRK, IDH1, IFI44, IMPA2, KLF7, LAT2, LONP2, LTV1, MAD1L1, MAD2L1BP, MAP7D2, MARCKSL1, MMP12, MRTO4, NOL10, NRIP3, OSM, PRDX1, PRKAR2A, PSMC3, RBP2, SMC3, TET3, TMC4

Column: ADVS-8-2101458-s006.xlsx-S_Table_8_1_TCGA-Unnamed_951
Caption: Supporting Table 8.1  Click here for additional data file
Genes (35): ANGPTL4, CRTC2, CYP51A1, ELOA, ETV3, FAM43B, FAM78A, FBXO28, FSTL3, FZD10, GCH1, HS3ST3B1, MBNL1, MESP1, MUS81, NME1, OSBPL6, PARP2, PCNP, PDGFA, PFDN4, PIGT, PINK1, PLAUR, SIRAL2, SLC27A3, STMN3, TLX2, TMEM150B, TSPAN3, TXLNA, UBALD2, UQCC3, XRCC1, ZNF37A

Column: ADVS-8-2101458-s006.xlsx-S_Table_8_1_TCGA-Unnamed_952
Caption: Supporting Table 8.1  Click here for additional data file
Genes (34): AATF, ACOX3, ADH1C, ADRA2C, AKIRIN2, CACHD1, CISD1, DMAC2, DNAH6, DNTT, ETS2, EXOSC5, FCGR2A, HECTD2, INHBB, IRX4, LXN, NUDT1, OMP, ORM1, PDGFB, PHF11, PIGW, PODN, SMARCA5, SNRPF, STXBP6, SYN2, TLR4, TMEM170A, UHRF1, USP42, ZNF416, ZNF850

Column: ADVS-8-2101458-s006.xlsx-S_Table_8_1_TCGA-Unnamed_953
Caption: Supporting Table 8.1  Click here for additional data file
Genes (35): BCAS4, CD44, CDKN3, CEBPZ, DCTN6, DNAH12, DNMT3B, F11R, FN1, GAGE6, GNS, GRSF1, IL1RAP, KCTD10, KHNYN, KLHL4, MBD6, MFSD6, NDUFB3, OGA, PDGFC, PEX14, PRF1, RNF144A, SAP30BP, SLC25A33, SMYD1, STK25, TMEM59L, TP53TG5, TRA2A, TRH, UAP1, UBE2C, ZFHX3

Column: ADVS-8-2101458-s006.xlsx-S_Table_8_1_TCGA-Unnamed_954
Caption: Supporting Table 8.1  Click here for additional data file
Genes (35): ADORA2A, ARID5A, ARL4C, CAMKK2, CAPZB, CASQ2, CHST7, CUL4A, CYP2F1, DGAT1, ENOSF1, GRK5, ID2, ITM2B, ITPR1, KCNE1, KCNK2, MAT1A, MEFV, NFATC3, NSUN3, OSTC, PDGFD, PMEL, REL, RGS19, RGS5, RWDD2B, SERPINB1, SLC10A4, SORCS1, TMED3, UBA52, WNT6, ZNF644

Column: ADVS-8-2101458-s006.xlsx-S_Table_8_1_TCGA-Unnamed_955
Caption: Supporting Table 8.1  Click here for additional data file
Genes (35): ABCC10, ANKEF1, AQR, ARHGAP11A, ATIC, BID, CCNG2, COX7B2, CWH43, FBXO2, FNDC3B, GBP3, ITK, MANBA, MTFR1, NMS, OTOP3, PAK6, PF4, PPIC, PRKDC, PSD2, PSMD12, RPP25, SORD, SPAG7, SSBP3, STAT6, TARDBP, TASP1, TIMM44, TRAP1, VEZF1, WWTR1, ZNF512

Column: ADVS-8-2101458-s006.xlsx-S_Table_8_1_TCGA-Unnamed_956
Caption: Supporting Table 8.1  Click here for additional data file
Genes (34): ACOT9, ACOXL, AP4S1, ATAD2B, BCAP31, CDK11B, CPSF7, DCAF13, EXOC4, IFI16, IFNGR1, LAPTM5, LBX1, MTERF1, MYNN, NRGN, OSTM1, PF4V1, PHACTR2, PSAT1, RHOB, ROBO1, SDK2, SMYD3, SOBP, SPDYA, STAT5B, TBXAS1, TCF20, THUMPD1, TLX1, UBE3B, VAV1, VAX1

Column: ADVS-8-2101458-s006.xlsx-S_Table_8_1_TCGA-Unnamed_957
Caption: Supporting Table 8.1  Click here for additional data file
Genes (33): ACADM, AGPAT4, AQP2, ATOH1, CLIP4, CTR9, DLD, ECEL1, ELOF1, EXOC6, FBXO43, FOXQ1, HDHD2, KLF4, PGF, PLVAP, PMF1, POLR1B, PRKAB2, PSMD4, RAB36, RNF115, RNFT1, SEMA5A, SENP2, SNTG2, SON, STING1, STOML1, TMEM69, USP37, ZPBP, ZWILCH

Column: ADVS-8-2101458-s006.xlsx-S_Table_8_1_TCGA-Unnamed_958
Caption: Supporting Table 8.1  Click here for additional data file
Genes (34): ACSL4, AHCYL1, AMOT, APBB2, CARTPT, CCDC167, CDC42EP3, CLMN, CYP2S1, DENND1A, DOCK10, FAXDC2, FRRS1, GCAT, IL37, LZTR1, MAGOH, MAP7D2, NFKB1, PAICS, PDK2, PIK3IP1, PROSER2, SACS, SBK1, SIX6, STK32B, TCL1A, TIMM10, TOMM22, USP36, VPS72, YPEL5, ZDHHC12

Column: ADVS-8-2101458-s006.xlsx-S_Table_8_1_TCGA-Unnamed_959
Caption: Supporting Table 8.1  Click here for additional data file
Genes (33): BRCA2, C1QL2, CDC42SE1, DEGS1, DIO3, ERFE, FBXO4, FHL1, FIS1, FOXO3, GABRD, GSTM2, H2AC25, IL38, KCND3, LGALS3BP, LRAT, MED7, NRIP1, PARN, PDCD4, PPBP, PSMB2, ROBO3, SEC22C, SMC1A, TRA2B, TUBA8, TYMS, UVRAG, ZCCHC9, ZNF398, ZNF438

Column: ADVS-8-2101458-s006.xlsx-S_Table_8_1_TCGA-Unnamed_960
Caption: Supporting Table 8.1  Click here for additional data file
Genes (33): C2orf81, CCR3, CFAP276, DLGAP5, EZR, FAM204A, FOXD4L1, GRINA, KRT23, LACTB, LRRFIP1, MEN1, MFNG, NCBP2, NEDD4, NKAP, NT5DC1, PNISR, PPIA, PPIF, PPM1B, PRL, PTGIS, RNF14, RPL21, SCD, SDHC, SFRP4, SRPRB, THBS4, VGF, XRCC1, ZW10

Column: ADVS-8-2101458-s006.xlsx-S_Table_8_1_TCGA-Unnamed_961
Caption: Supporting Table 8.1  Click here for additional data file
Genes (33): ACBD5, ADAM2, ADSS1, ANAPC7, ATXN7, DKK1, DMAC1, EYA1, FMNL2, GET1, GINS2, GIPC2, HOXA6, ITGA1, MAD1L1, NIPSNAP3A, OSBPL7, PANK3, PLPPR1, PPP1R3F, PREP, PRKCE, PSPN, RAB8A, RBMX, SAMD9L, SIGMAR1, SLC30A1, SNRPE, ST6GALNAC4, SYNE3, TBX5, WDFY3

Column: ADVS-8-2101458-s006.xlsx-S_Table_8_1_TCGA-Unnamed_962
Caption: Supporting Table 8.1  Click here for additional data file
Genes (34): ASAH2, ATF5, BRD7, COL16A1, DPP10, FAM149B1, FIBP, GHITM, GTPBP4, HSP90AB1, LDHB, NFIX, OBSL1, OMG, P2RX6, PDGFD, POLR3C, PPP1R21, PRICKLE1, PTN, PYCARD, RAB31, RAD54L, RBFOX1, RGL1, ROBO3, S100P, SERPINB5, SIX6, SNRNP48, SRPK1, THSD1, TMEM62, VTN

Column: ADVS-8-2101458-s006.xlsx-S_Table_8_1_TCGA-Unnamed_963
Caption: Supporting Table 8.1  Click here for additional data file
Genes (34): ADH1C, AKR1C3, ASF1A, BECN1, BST1, CFAP184, CPSF6, CRYBA2, CYB561, EOMES, GPR161, KRI1, LDHB, LRRC27, MRPL49, MYO7B, NFE2L1, NIP7, NRXN3, POLR3E, PPP1CC, PSD4, PSMF1, REL, RPTN, RRM2, RSL1D1, SLC39A9, SPARCL1, SYNRG, TMEM132E, TOP1, TUBA4A, VPS13B

Column: ADVS-8-2101458-s006.xlsx-S_Table_8_1_TCGA-Unnamed_964
Caption: Supporting Table 8.1  Click here for additional data file
Genes (32): AK3, ALOX5, ATF3, CASD1, CCL14, CCNY, CDC42SE2, CEP78, CES3, CFAP263, CHRM1, CYP1A1, ERN1, HIVEP2, INHBA, IQGAP2, IRF7, ITGA5, KCNH2, KIF20B, LGALSL, MGAT5B, NR2F6, PCF11, PDGFC, PDPK1, POTEE, PTPRG, S100A1, ST7L, TBCA, WBP11

Column: ADVS-8-2101458-s006.xlsx-S_Table_8_1_TCGA-Unnamed_965
Caption: Supporting Table 8.1  Click here for additional data file
Genes (32): ARAF, CCDC69, CEP68, COLEC12, DACT2, DESI2, DNAJC2, EDC4, ENKD1, GAS6, HLX, HNRNPH2, HSD17B12, IFRD2, KIF20B, MAL, MANEA, MGA, MLEC, MTMR9, NANS, OLFML2B, PKMYT1, PSD2, RBM8A, S100A10, SLC16A14, STK17B, SYTL2, VASN, WDR83, YWHAB

Column: ADVS-8-2101458-s006.xlsx-S_Table_8_1_TCGA-Unnamed_966
Caption: Supporting Table 8.1  Click here for additional data file
Genes (32): ANKRD61, ATP5F1A, BRINP3, BRWD1, CACYBP, CCDC148, CSNK2A1, ERN1, FOXE1, GLRX, GOT2, HOXA9, IFRD2, LNPEP, MEIS1, MIDEAS, NDUFA6, NTF4, PPFIBP1, RALGDS, RFC4, S100A11, SMTNL2, SORCS2, SRF, ST6GAL2, TEC, TFDP1, TNFAIP6, TNFRSF21, USP19, ZKSCAN8

Column: ADVS-8-2101458-s006.xlsx-S_Table_8_1_TCGA-Unnamed_967
Caption: Supporting Table 8.1  Click here for additional data file
Genes (32): ACTR2, CCT3, CHRNB1, COL4A4, CTPS2, CYP51A1, EHD2, FAM174A, FBXL7, GAMT, INSL6, IRF5, JUN, KCNJ3, KIF20A, LRRC49, MATN3, MBIP, NBPF11, NHERF1, NSMAF, PARD6B, PGM5, PTGES3, RPS6KA5, S100A12, TCOF1, TFAP4, TMEM147, VPS35L, WBP1, WBP11

Column: ADVS-8-2101458-s006.xlsx-S_Table_8_1_TCGA-Unnamed_968
Caption: Supporting Table 8.1  Click here for additional data file
Genes (33): ABCC5, ACTR2, ANKS6, APC, ATG9B, CDC6, CDKN2C, CEP83, CMC1, CMTM6, COMMD1, CYP2C19, DCTPP1, DESI1, DNAJC12, FBN1, GCNT3, GMEB1, GTPBP1, HK2, IVL, LDB1, LMBRD1, NLE1, NRAS, PCOLCE2, PLOD2, PTPRU, S100A13, SLC16A5, TBR1, TGFBR3, VPS45

Column: ADVS-8-2101458-s006.xlsx-S_Table_8_1_TCGA-Unnamed_969
Caption: Supporting Table 8.1  Click here for additional data file
Genes (32): AQP11, ATP11B, AXIN2, CACYBP, CLSTN2, CNTNAP1, COL18A1, CSRNP3, DCHS2, EIF2S2, FLOT1, HS6ST3, ILF3, KLF12, MAP3K11, MCEE, MINDY3, MSX1, MTR, NAT10, PLD6, RANBP10, S100A14, SETD6, SLC6A14, SMNDC1, TBXAS1, TLE5, TMEM69, TRIL, ZNF420, ZNF804A

Column: ADVS-8-2101458-s006.xlsx-S_Table_8_1_TCGA-Unnamed_970
Caption: Supporting Table 8.1  Click here for additional data file
Genes (31): ARPP19, CCL5, COX5A, CTDSPL2, CWC25, GTPBP1, H2AC13, H4C2, HOXD13, KDM3A, KDR, KIF23, LTK, MYH15, NPPB, NUSAP1, RBFOX2, S100A16, SCUBE3, SENP3, SFRP2, SIDT1, SLC1A6, SLC35A3, SNRPN, THAP1, TINF2, TMEM165, TMEM254, TRAPPC3, TRIM45

Column: ADVS-8-2101458-s006.xlsx-S_Table_8_1_TCGA-Unnamed_971
Caption: Supporting Table 8.1  Click here for additional data file
Genes (33): ABCC1, ARPC1B, BCR, C2orf15, CNOT9, CYP2J2, EIF4ENIF1, ERAP1, FAM174C, FKBP5, FOXD3, GMEB2, GNPDA1, H4C8, HOXD12, HSPA4, LSR, NACAD, P2RY2, PMP22, POLR3C, PSMB7, RIMS4, S100A2, SECISBP2, SIRPA, SLC12A3, TACC2, THRA, TMEM184B, WFDC5, WWTR1, ZNF445

Column: ADVS-8-2101458-s006.xlsx-S_Table_8_1_TCGA-Unnamed_972
Caption: Supporting Table 8.1  Click here for additional data file
Genes (30): ANKRD12, ANKRD53, ARMC10, CAMK2B, CLEC4G, COL27A1, CRY1, CSPG5, CWC27, CXCL2, CYP2E1, DDI2, GPC3, MAG, MAP3K3, MCM2, NDUFC1, PDE6D, POLR2G, RILPL2, ROM1, RPL31, S100A3, SLC13A3, TBL3, TPM1, UBA6, YOD1, ZNF112, ZNF804A

Column: ADVS-8-2101458-s006.xlsx-S_Table_8_1_TCGA-Unnamed_973
Caption: Supporting Table 8.1  Click here for additional data file
Genes (32): AKR1A1, ATP6V0A2, BCL2L11, CRLF1, DHRS3, FSIP2, FYCO1, GART, GM2A, GPAM, GPHRA, HEY1, HOXC4, HPCA, IGF1, JADE1, KCNIP3, RIN3, RRP1B, S100A4, SERPINB2, SLC15A3, SLC1A2, SLK, SNTB1, SPPL2A, TMED4, TMEM50A, TRMT2A, UBE2E3, VPS11, ZIC1

Column: ADVS-8-2101458-s006.xlsx-S_Table_8_1_TCGA-Unnamed_974
Caption: Supporting Table 8.1  Click here for additional data file
Genes (30): ADCY7, ALX1, ATP6V0E2, ATP6V1B2, CDC25C, CLCN3, COL3A1, DNAJB4, EIPR1, GDI2, HSPB2, IRAK1, MAP3K5, NECAP1, ORC6, PPP2R5D, PSMD7, S100A5, SCMH1, SLC11A2, SLC12A7, SLC17A7, SYT6, TADA3, TARS1, TMEM87B, TTC36, WFDC3, XPO1, ZNF174

Column: ADVS-8-2101458-s006.xlsx-S_Table_8_1_TCGA-Unnamed_975
Caption: Supporting Table 8.1  Click here for additional data file
Genes (31): ABHD13, ALKBH2, ANO1, CCDC178, CERS2, ECEL1, HHIP, HSPB1, KCNC4, KISS1R, L3MBTL1, LAPTM4A, LSM5, MAPRE2, MRPL18, NMI, POLR3B, RAB2B, RABEP1, S100A6, SCARB2, SLC1A2, SLC39A10, TAF9, TGFB3, TNPO3, TOB2, TTLL10, TUBB, UVRAG, ZNF302

Column: ADVS-8-2101458-s006.xlsx-S_Table_8_1_TCGA-Unnamed_976
Caption: Supporting Table 8.1  Click here for additional data file
Genes (32): ACADSB, CDA, CPSF1, EHHADH, EIF2B1, ICOS, IDH1, KANK1, KNDC1, KRT18, MAT2B, METRNL, MRPL51, NAP1L1, PHGDH, PPP1CC, RAB2A, S100A7, SEC14L3, SERTAD4, SH2D1A, SIRT6, SLC12A4, SNRPB, SNX12, ST3GAL4, STEAP3, STX2, THBS2, TPD52L1, UBR5, ZNF436

Column: ADVS-8-2101458-s006.xlsx-S_Table_8_1_TCGA-Unnamed_977
Caption: Supporting Table 8.1  Click here for additional data file
Genes (30): AEBP2, ANXA2, C17orf75, CCL5, CHIC2, COL5A2, ECM1, EEF1D, GART, GRAMD1C, GRB10, KAT6A, KCTD3, LBR, MAP3K7, MARVELD2, MGLL, OCA2, PIGW, PIWIL1, PRMT3, PSMG2, PYGM, R3HCC1, RASSF5, S100A7A, SIX2, SYT6, TCFL5, VSIG10

Column: ADVS-8-2101458-s006.xlsx-S_Table_8_1_TCGA-Unnamed_978
Caption: Supporting Table 8.1  Click here for additional data file
Genes (30): ASMTL, B4GALT6, C1QTNF1, CFAP96, CNTNAP5, COBL, CTU1, EVI2A, FDXR, GALNT2, HNRNPA1, HOXA10, IL18, KCNAB1, KCTD18, NOLC1, NUP160, PLAGL1, POLR3F, PTHLH, RAD18, RPS18, SLC25A28, SOX12, TNFRSF21, TRNP1, UBE2J2, UNC80, USP48, ZFHX3

Column: ADVS-8-2101458-s006.xlsx-S_Table_8_1_TCGA-Unnamed_979
Caption: Supporting Table 8.1  Click here for additional data file
Genes (31): ACBD6, ACP3, ALG14, ARAP3, ARHGAP10, CADM2, CCNT2, CLDN10, EIF2S1, ENPP2, GABPB2, GLI4, H2BC12, KDM5A, NCF4, NDUFB5, NEK2, NLRX1, PDXK, PLA2G6, PLEKHJ1, S100A8, SLC2A10, SORCS1, SSB, STAC2, STK24, TENT5C, THBS1, UROD, ZNF680

Column: ADVS-8-2101458-s006.xlsx-S_Table_8_1_TCGA-Unnamed_980
Caption: Supporting Table 8.1  Click here for additional data file
Genes (29): ACOT2, ATAD2, CACNG3, CDK5R2, CPT1C, DRAXIN, EP400, GORASP1, HPDL, ING1, IRF8, LONRF3, MICA, MMP3, NBPF11, ONECUT2, PPP1R14B, REG1A, RSPO1, S100A9, SESN2, SHARPIN, SOX4, SS18, TFPI, TRIM10, UCHL1, VTI1A, WDR1

Column: ADVS-8-2101458-s006.xlsx-S_Table_8_1_TCGA-Unnamed_981
Caption: Supporting Table 8.1  Click here for additional data file
Genes (29): ATP5F1E, C12orf57, CD247, CERS2, CES4A, CSTB, DLX4, FBRS, GPR146, GPRC5C, HSD17B1, ICMT, IL9, KANK1, KCNJ10, KPNA2, MAP4, MRPL15, MTHFD2, NR4A2, PCYOX1, PSME4, PTPRU, RFC1, S100B, SPOPL, TMPO, UBE2D3, YRDC

Column: ADVS-8-2101458-s006.xlsx-S_Table_8_1_TCGA-Unnamed_982
Caption: Supporting Table 8.1  Click here for additional data file
Genes (32): ABCA7, AHNAK, ALDH1B1, ANKRD28, BOD1, CAPN3, CAV2, CLN3, DNAH2, DRD2, EFHD1, F8, FECH, GJD2, HAUS3, HMG20A, KYNU, MATR3, NCLN, POU4F1, PVALB, RHOBTB2, RUNX2, S100G, SCUBE3, SDR39U1, SEC13, SEMA3B, TAPBP, TRA, TUBA8, UBA2

Column: ADVS-8-2101458-s006.xlsx-S_Table_8_1_TCGA-Unnamed_983
Caption: Supporting Table 8.1  Click here for additional data file
Genes (32): ATG16L1, BAZ2B, BTN2A1, CDH13, CHRDL2, CIAO2A, DCAF5, DDX39A, GLIPR1, IFT46, LY6D, LZIC, MACROD2, MBD5, MCM2, ME2, MRPL11, NR4A3, P4HA3, PCDHB16, PHGDH, PLPP4, PNMA2, RNPS1, S100A10, S100P, SLC51A, TNFRSF19, UBXN10, WNT16, ZNF841, ZNRD2

Column: ADVS-8-2101458-s006.xlsx-S_Table_8_1_TCGA-Unnamed_984
Caption: Supporting Table 8.1  Click here for additional data file
Genes (30): CCDC148, CCNB1, CDH5, CNNM2, COX7C, DLEC1, DLX3, EDEM2, FZD2, GRAMD1B, HMGA2, LEO1, LHX6, LRRFIP1, MAEA, MFAP3L, MPDZ, NEFH, PRNP, PSMD4, RBM39, RFC4, RHOH, RHOQ, S100Z, SAMD4A, TAMM41, TM2D1, TTC9C, ZNF266

Column: ADVS-8-2101458-s006.xlsx-S_Table_8_1_TCGA-Unnamed_985
Caption: Supporting Table 8.1  Click here for additional data file
Genes (30): ATP2B1, CEP128, CHRNA6, CPLX2, CRH, EPGN, FGFR4, FOSB, FOXD3, FOXL2, GNAI3, GNG12, GPATCH2, GRB2, LARP4B, LCORL, MAT2A, MDGA1, MIER1, MRPL57, NFIA, NTHL1, ORC5, RGS14, RPS13, SCUBE1, SLC25A13, TANK, TP53I3, ZNF440

Column: ADVS-8-2101458-s006.xlsx-S_Table_8_1_TCGA-Unnamed_986
Caption: Supporting Table 8.1  Click here for additional data file
Genes (32): ABHD10, CDK2, CHCHD7, CHSY1, CRHR1, DHCR24, ESAM, FGFRL1, FUBP1, GAD1, H2AC4, HDLBP, ID2, MSRB1, MTFMT, NAXE, P4HA1, PLCG2, PMP22, PRMT8, PRPSAP1, PSMB2, REC8, SCUBE2, SFPQ, SLC71A2, SNRPA1, SRPX, TBX15, TMEM150A, TSC22D4, YBX3

Column: ADVS-8-2101458-s006.xlsx-S_Table_8_1_TCGA-Unnamed_987
Caption: Supporting Table 8.1  Click here for additional data file
Genes (31): ASCL4, CETN2, CNN3, COL1A1, COL4A1, CROCC, CYBRD1, DDX52, ELF4, FGL2, FRAS1, HOXC5, KCNE3, KIF1B, MAP2K3, MAP3K1, MAP7D2, MPEG1, NAPSA, NEU4, PEX19, PLAC1, POLR1E, RAB18, SAE1, SCUBE3, SLC25A19, STX16, TBC1D22A, TFF3, ZNF136

Column: ADVS-8-2101458-s006.xlsx-S_Table_8_1_TCGA-Unnamed_988
Caption: Supporting Table 8.1  Click here for additional data file
Genes (29): AKT1, ALKAL2, AXL, CCDC6, DUSP19, EBP, EIF1, GDA, GPR180, GUCY2C, GYPC, IGF2, INIP, IRAK2, LRRC58, MCL1, MUC5AC, NFX1, PPP1R3B, PRKG1, RAP1GDS1, SFRP1, SLCO1C1, SPRED1, TGOLN2, TPRKB, TRIM27, ZNF354A, ZRANB1

Column: ADVS-8-2101458-s006.xlsx-S_Table_8_1_TCGA-Unnamed_989
Caption: Supporting Table 8.1  Click here for additional data file
Genes (30): ARVCF, ASPM, ATG12, BRINP2, BSG, CFTR, CHMP3, CYTIP, ESD, FAM171B, FNTB, GABRG3, GCLC, HEPH, ILF2, KLHL29, KLKB1, METTL5, MXRA7, NKX2-3, PHF20L1, PSD3, PSME4, SAR1B, SFRP2, SINHCAF, SLC16A12, SLC30A10, THAP10, TM2D1

Column: ADVS-8-2101458-s006.xlsx-S_Table_8_1_TCGA-Unnamed_990
Caption: Supporting Table 8.1  Click here for additional data file
Genes (31): ACTC1, AMZ2, ARPC5, CHEK2, DAPK2, DBP, DEFB1, DMRT3, DNAJC8, EEA1, HMOX1, INPP1, MAGOH, MGST1, MINAR1, MINDY1, MRPL12, NTSR2, OCEL1, PTPRH, RAB14, RTN3, SFRP4, SGO1, SLIT2, TPI1, VSX2, XAF1, ZBED4, ZC3H15, ZNF7

Column: ADVS-8-2101458-s006.xlsx-S_Table_8_1_TCGA-Unnamed_991
Caption: Supporting Table 8.1  Click here for additional data file
Genes (29): AKAP12, APBA1, ARHGDIA, BIRC3, CAMK2N2, CFLAR, DOCK4, DUOX1, E2F1, EIF4H, H2AZ1, HSD11B2, IGFBP4, MYBPC1, NBN, NRP2, PLK4, POLR2A, PTEN, SATB2, SFRP5, SLC27A2, SOX13, TCF15, TCF20, TMPO, WFDC3, ZMAT3, ZNF273

Column: ADVS-8-2101458-s006.xlsx-S_Table_8_1_TCGA-Unnamed_992
Caption: Supporting Table 8.1  Click here for additional data file
Genes (30): ACSS1, AQP5, BFAR, CASP10, CDH7, COG1, CXCL1, DNMT3A, EVI2A, FAM241A, H3C10, KANSL2, KCNK12, LYSMD1, MAFF, POFUT4, PSMA1, RALGPS1, SHH, SIM2, SLC25A30, SLC4A4, SLC5A3, TM2D3, TOE1, TUBGCP3, TXLNG, UBE2Q1, VRK3, YME1L1

Column: ADVS-8-2101458-s006.xlsx-S_Table_8_1_TCGA-Unnamed_993
Caption: Supporting Table 8.1  Click here for additional data file
Genes (30): ADGRL3, AKT3, BTG2, CA2, CHRNA5, CIB4, COQ5, DET1, DUSP9, EED, GBE1, GLRX3, GPR12, IFITM2, IFT140, IGFBP2, MNDA, NBEAL1, PCDH17, PSME2, SAMSN1, SFXN3, SLC7A6, SLC8A3, SPON2, SSTR1, ST6GALNAC5, STT3B, TCHH, TROAP

Column: ADVS-8-2101458-s006.xlsx-S_Table_8_1_TCGA-Unnamed_994
Caption: Supporting Table 8.1  Click here for additional data file
Genes (29): B3GALNT2, BRIP1, CD3G, CIART, CKB, CREB1, DSCAML1, GNAZ, HMGN1, HNRNPA3, HTR2A, IRS4, MED4, MSH2, NCF2, NCF4, PBDC1, PMPCA, PREB, RGL2, RPL22, SEMA4G, SHH, SHMT1, TAP1, TBXT, TCHHL1, TPCN1, UHMK1

Column: ADVS-8-2101458-s006.xlsx-S_Table_8_1_TCGA-Unnamed_995
Caption: Supporting Table 8.1  Click here for additional data file
Genes (30): ABL2, ARL11, CFAP90, CRIPTO, DRG1, HAUS7, HINT1, HTR2C, INTS13, ITGA4, KNSTRN, LACC1, MAP2, MED23, NEURL1, NT5C2, PRPF8, PRUNE1, PTPRN2, RBBP7, STAT5A, SUSD6, TBCB, TBP, TFAM, TGS1, TMOD2, TROAP, UCN, ZNF185

Column: ADVS-8-2101458-s006.xlsx-S_Table_8_1_TCGA-Unnamed_996
Caption: Supporting Table 8.1  Click here for additional data file
Genes (29): BTK, C1QTNF5, DRAM1, DUSP16, FSAF1, GORASP2, HNRNPK, HSPA4L, KIFAP3, MIA3, NAA38, PAX2, PAXIP1, RBMS2, RERE, RESP18, ROR1, RRM2B, RSPH9, RUNX1T1, SIM2, SLC22A4, STK11IP, TCF7L2, TGFA, TTC36, UNC80, VPS13C, WRN

Column: ADVS-8-2101458-s006.xlsx-S_Table_8_1_TCGA-Unnamed_997
Caption: Supporting Table 8.1  Click here for additional data file
Genes (30): ADPRM, BFAR, BMAL1, CENPE, E2F3, FAABTP, FN1, GALNT10, GGA2, GIMAP1, HES1, HOPX, NHSL3, OGFRL1, PARP1, PCDH17, RAD51, RIOK1, SACK1G, SLC43A3, SLC4A4, STPG4, TCF4, TEX30, TGFB1, TIA1, TMEM88, TRAF3IP3, UBA2, ZNF284

Column: ADVS-8-2101458-s006.xlsx-S_Table_8_1_TCGA-Unnamed_998
Caption: Supporting Table 8.1  Click here for additional data file
Genes (27): ABO, AGTR1, ARPC2, E2F6, FBXO2, FBXO31, FOXE1, GPSM3, GRIA4, HEPACAM, INTS8, KAT7, KIT, NRXN1, PA2G4, PRDX1, PRODH, RABGGTB, RGS16, RNF38, RTF2, SCIN, SEC23IP, SFXN1, TAFA4, TGFB2, TLX3

Column: ADVS-8-2101458-s006.xlsx-S_Table_8_1_TCGA-Unnamed_999
Caption: Supporting Table 8.1  Click here for additional data file
Genes (28): ANKZF1, CBLN4, COQ7, COX7A2L, DAGLB, ENTPD7, IQSEC1, ITGB6, KHK, LTBP1, MATK, NMI, PDZRN3, PSMC1, RASA1, RBKS, RSPO1, SEMA7A, SHISA8, SLC27A2, SSH1, ST3GAL4, TGFB3, TSEN15, TUBB3, UGP2, ZEB2, ZIC1

Column: ADVS-8-2101458-s006.xlsx-S_Table_8_1_TCGA-Unnamed_1000
Caption: Supporting Table 8.1  Click here for additional data file
Genes (29): ANKRD20A1, ARHGEF39, ASPRV1, BCL7A, BIK, CAMK2A, CYP2F1, DNAJB2, GIMAP6, GNA13, GNL3L, HERC2, HNF1A, HRK, IRX2, KLF9, LAT2, LBR, NEK7, NUBP2, PCK2, PEX5, POLR3C, PTCHD1, RLIG1, SLC7A11, THPO, TIGD5, USP14

Column: ADVS-8-2101458-s006.xlsx-S_Table_8_1_TCGA-Unnamed_1001
Caption: Supporting Table 8.1  Click here for additional data file
Genes (29): AIFM1, CAMKK1, CDH12, CEP135, COPA, DDX6, DNAAF19, DTNB, E2F2, FAM91A1, GAS7, GLRX3, HPSE2, IRAK4, LRRC25, MED16, MYH3, NOG, PAX3, PEA15, PPIA, PRKACA, SGPP2, SH3KBP1, TIA1, TIMM9, TNF, VWCE, ZFAND6

Column: ADVS-8-2101458-s006.xlsx-S_Table_8_1_TCGA-Unnamed_1002
Caption: Supporting Table 8.1  Click here for additional data file
Genes (30): ABHD8, ALKBH7, ANKRD13C, CNP, COL4A3, CPED1, DCXR, E2F8, EXTL2, FKBP4, GDPD1, GRAMD4, HAT1, HIC1, IL7, KIAA1143, KNTC1, LXN, MAP3K11, NOAZFP, PIH1D2, PSRC1, RANBP3, RILPL1, SMPD2, SOX9, TIMCC, TMEM140, TNFSF10, TPR

Column: ADVS-8-2101458-s006.xlsx-S_Table_8_1_TCGA-Unnamed_1003
Caption: Supporting Table 8.1  Click here for additional data file
Genes (29): ACP5, CD207, CEP97, COL25A1, DCAF4, DNAAF9, DUT, EN2, FBXO36, FNBP1, GLIPR2, HSD17B4, ITGB3BP, KCTD13, KHDC4, KRABD3, LRP10, MAP4K1, MAT2B, MZT1, NUAK2, PDCD5, PDX1, PLXDC2, RASA4, SMYD2, TLE5, TMEM163, TNFSF11

Column: ADVS-8-2101458-s006.xlsx-S_Table_8_1_TCGA-Unnamed_1004
Caption: Supporting Table 8.1  Click here for additional data file
Genes (29): ABCA5, ANP32B, CXADR, DKK1, DNAJC24, FBXO41, GAD2, HLA-DPB1, HSD17B4, IMPACT, LACC1, LETMD1, MAST3, MFAP4, MLF2, MRPL50, NOG, NRDC, RAPGEF2, RGS8, SLAMF8, SLC17A5, SLC37A4, SPATA3, TCEA3, TNFSF12, TSN, XPNPEP1, ZNF335

Column: ADVS-8-2101458-s006.xlsx-S_Table_8_1_TCGA-Unnamed_1005
Caption: Supporting Table 8.1  Click here for additional data file
Genes (29): ALPP, ANKRD18A, AP3B2, BPNT2, CD274, CH25H, CORT, CROT, DCLRE1B, EGR4, EPHB3, FASN, FLRT2, IRF2, LAD1, MSI1, NSUN4, PIF1, PIGB, PRPF40A, PTP4A2, RCL1, REPS1, RIMKLA, SF1, TNFSF13, TSEN15, TWSG1, UQCC3

Column: ADVS-8-2101458-s006.xlsx-S_Table_8_1_TCGA-Unnamed_1006
Caption: Supporting Table 8.1  Click here for additional data file
Genes (29): ALPG, AP2M1, ARHGEF39, CABP1, CCDC142, CDC42EP3, DPAGT1, EXOC7, HEY1, KCNK6, KNL1, LGALS7, MBD1, MDM2, NPHP4, REEP4, RIDA, RUVBL1, ST8SIA5, STC2, STK11, TICRR, TNFSF13B, TRAK2, TUBB3, UBXN4, VPS36, WARS1, ZC2HC1C

Column: ADVS-8-2101458-s006.xlsx-S_Table_8_1_TCGA-Unnamed_1007
Caption: Supporting Table 8.1  Click here for additional data file
Genes (28): AGAP1, CD47, CHST7, EEF1AKMT2, FDX1, GARRE1, GRPEL1, H4C14, HAUS4, HNF1B, HOXA4, LOXL2, LOXL3, LPGAT1, MAPK14, MLC1, OTUD6B, PIF1, PURB, PZP, SCARB2, SKP2, SLC1A4, SPP2, STAT6, TNFSF14, TTK, ZPR1
